Paper: PMC11906353
Gene lists read by software from the paper's tables and supplementary files (Rummagene). Names were converted to human gene symbols, whatever the organism studied; row order is not kept.

Column: 41588_2025_2080_MOESM4_ESM.xlsx-Supplementary_Data_1-Unnamed_6
Genes (259): ACKR1, ACTA2, AGER, AGR3, AIF1, AKR1C1, AKR1C2, ANKRD28, ASCL1, ATF3, ATF4, ATG7, ATP2A3, AXIN2, AXL, BANK1, BCL2, BCL2L1, BCL2L11, BMPR2, CALCA, CCL18, CCL2, CCL21, CCL22, CCL5, CCN2, CCNB2, CCR7, CD14, CD19, CD1A, CD1C, CD2, CD247, CD27, CD28, CD34, CD3D, CD3E, CD3G, CD4, CD44, CD52, CD68, CD69, CD79A, CD79B, CD86, CD8A, CDH26, CDK1, CEACAM5, CEACAM6, CENPF, CFTR, CHGB, CIMIP1, CLDN5, COL15A1, COL1A1, COL1A2, COL3A1, COL4A3, CPA3, CSPG4, CST3, CTHRC1, CTLA4, CTNNB1, CXCL13, CXCL14, CXCR4, DCN, DMBT1, DNAJB9, DUOX1, EGFR, EHMT1, EPAS1, EPCAM, ERLEC1, ERN2, FABP4, FAS, FCER1A, FCER1G, FCGBP, FCGR3A, FCN1, FCN3, FGF7, FGFBP2, FKBP11, FN1, FOXJ1, FOXP3, GCLM, GNG11, GNLY, GPR183, GSR, GZMA, GZMB, GZMK, H1-2, HAS1, HAS2, HAVCR2, HERPUD1, HES1, HEY1, HIF1A, HLA-DQA1, HLA-DQB1, HLA-DRA, HMGA1, HMOX1, HSPA5, HYOU1, ICAM1, IDH1, IFIT1, IFIT2, IFIT3, IL2RA, IL32, IL7R, IRF1, ISG20, ITGA3, ITGAM, ITGAV, ITGAX, ITGB1, ITGB6, ITM2C, JCHAIN, KDR, KIT, KLRB1, KLRC1, KLRG1, KRT14, KRT15, KRT17, KRT18, KRT5, KRT6A, KRT8, LAMP3, LCK, LILRA4, LMAN1, LPAR1, LTB, LTF, LUM, LYZ, MANF, MARCO, MCEMP1, MFAP5, MGST1, MKI67, MMP7, MRC1, MS4A1, MS4A7, MSLN, MUC5B, MYC, MYDGF, NAPSA, NCOR2, NFKB1, NHSL2, NKG7, NKX2-1, NUCB2, NUTF2, OAS2, OAS3, PCNA, PDGFRA, PDGFRB, PDIA3, PDIA4, PDIA6, PECAM1, PGC, PI16, PIM2, PKM, PLIN2, PLPP5, PLVAP, POSTN, PPARG, PRDX4, PTGDS, PTPRC, RAMP2, RHOA, RNASE1, RSPO3, RTKN2, S100A12, S100A2, S100A8, S100A9, SAA2, SCG2, SCGB1A1, SCGB3A2, SEC11C, SELENOS, SFRP2, SFRP4, SFTA2, SFTPC, SFTPD, SLC1A3, SLC25A37, SLC25A4, SMAD4, SNAI2, SOD2, SOX2, SOX4, SPARCL1, SPCS2, SPCS3, SPP1, SSR3, STAT1, STAT6, TCL1A, TGFB1, TGFB3, TNFRSF13C, TOP1, TOP2A, TP63, TP73, TPSAB1, TREM2, TTC19, UBE2J1, UGDH, VEGFA, VIM, WFDC2, WNT5A, WT1, WWTR1, XBP1, YAP1, ZEB1

Column: 41588_2025_2080_MOESM5_ESM.xlsx-Supplementary_Table_8-Unnamed_6
Genes (342): ABCC2, ACKR1, ACTA2, AGER, AGR3, AIF1, AKR1B10, AKR1C1, AKR1C2, ANKRD28, APLN, APLNR, ASCL1, ATF3, ATF4, ATF6, ATG7, ATP2A3, AXIN2, AXL, BANK1, BAX, BCL2, BCL2L1, BCL2L11, BMP4, BMPR2, BPIFA1, C1QC, CA4, CALCA, CCL18, CCL2, CCL21, CCL22, CCL5, CCN2, CCNA1, CCNB2, CCR7, CD14, CD19, CD1A, CD1C, CD2, CD247, CD27, CD274, CD28, CD34, CD3D, CD3E, CD3G, CD4, CD44, CD52, CD68, CD69, CD79A, CD79B, CD86, CD8A, CD8B, CDH26, CDK1, CDKN2A, CEACAM5, CEACAM6, CENPF, CFTR, CGA, CHAC1, CHGB, CIMIP1, CLDN5, COL15A1, COL1A1, COL1A2, COL3A1, COL4A3, CPA3, CREB3L4, CRELD2, CSPG4, CST3, CTHRC1, CTLA4, CTNNB1, CXCL13, CXCL14, CXCL9, CXCR4, CXCR5, DCN, DCTPP1, DDIT3, DEFB1, DERL3, DIRAS3, DMBT1, DNAJB9, DUOX1, EGFR, EHMT1, ELANE, ELN, EMG1, EPAS1, EPCAM, EREG, ERLEC1, ERN2, FABP4, FAP, FAS, FASLG, FCER1A, FCER1G, FCGBP, FCGR3A, FCN1, FCN3, FGF10, FGF2, FGF7, FGFBP2, FKBP11, FN1, FOXI1, FOXJ1, FOXP3, GCLM, GDF15, GKN2, GLP1R, GNG11, GNLY, GPR183, GSR, GZMA, GZMB, GZMK, H1-2, HAS1, HAS2, HAVCR2, HERPUD1, HES1, HEY1, HIF1A, HLA-DQA1, HLA-DQB1, HLA-DRA, HMGA1, HMOX1, HSPA5, HYOU1, ICAM1, IDH1, IFIT1, IFIT2, IFIT3, IFNG, IGLL1, IL11, IL1A, IL1B, IL2RA, IL32, IL37, IL4R, IL7R, IRF1, IRF7, ISG20, ITGA3, ITGAE, ITGAM, ITGAV, ITGAX, ITGB1, ITGB6, ITM2C, JCHAIN, KDR, KIT, KLRB1, KLRC1, KLRG1, KRT14, KRT15, KRT17, KRT18, KRT5, KRT6A, KRT8, LAG3, LAMP3, LCK, LEF1, LGALS1, LGR5, LGR6, LILRA4, LMAN1, LPAR1, LPAR2, LTB, LTF, LUM, LY6D, LYZ, MAL, MANF, MARCO, MCEMP1, MFAP5, MGST1, MKI67, MMP10, MMP12, MMP7, MRC1, MS4A1, MS4A7, MSLN, MUC5AC, MUC5B, MYC, MYDGF, NAPSA, NCOR2, NFKB1, NHSL2, NKG7, NKX2-1, NOX4, NUCB2, NUTF2, OAS2, OAS3, PAEP, PCNA, PDCD1, PDGFRA, PDGFRB, PDIA3, PDIA4, PDIA6, PECAM1, PGC, PI16, PIM2, PKM, PLIN2, PLPP5, PLVAP, POSTN, PPARG, PRDX4, PTGDS, PTPRC, RACGAP1, RAMP2, RETN, RHOA, RNASE1, RSPO3, RTKN2, S100A12, S100A2, S100A7, S100A8, S100A9, SAA2, SCG2, SCGB1A1, SCGB3A2, SEC11C, SELENOS, SFRP2, SFRP4, SFTA2, SFTPC, SFTPD, SLC1A3, SLC25A37, SLC25A4, SLC2A1, SLC7A11, SMAD4, SNAI1, SNAI2, SNCA, SOD2, SOX2, SOX4, SOX9, SPARCL1, SPCS2, SPCS3, SPINK1, SPP1, SPRY2, SSR3, STAT1, STAT6, TBXA2R, TCL1A, TERT, TGFB1, TGFB2, TGFB3, TNF, TNFRSF13C, TNFRSF17, TNFRSF9, TOP1, TOP2A, TP63, TP73, TPSAB1, TREM2, TTC19, UBE2J1, UBE2S, UCHL3, UGDH, UQCRHL, VEGFA, VIM, VPREB3, WFDC2, WNT2, WNT3A, WNT5A, WNT7B, WT1, WWTR1, XBP1, YAP1, ZEB1

Column: 41588_2025_2080_MOESM5_ESM.xlsx-Supplementary_Table_9-Unnamed_16
Genes (339): ABCC2, ACKR1, ACTA2, AGER, AGR3, AIF1, AKR1B10, AKR1C1, AKR1C2, ANKRD28, APLN, APLNR, ASCL1, ATF3, ATF4, ATF6, ATG7, ATP2A3, AXIN2, AXL, BANK1, BAX, BCL2, BCL2L1, BCL2L11, BMP4, BMPR2, BPIFA1, C1QC, CA4, CALCA, CCL18, CCL2, CCL21, CCL22, CCL5, CCN2, CCNA1, CCNB2, CCR7, CD14, CD19, CD1A, CD1C, CD2, CD247, CD27, CD274, CD28, CD34, CD3D, CD3E, CD3G, CD4, CD44, CD52, CD68, CD69, CD79A, CD79B, CD86, CD8A, CD8B, CDH26, CDK1, CDKN2A, CEACAM5, CEACAM6, CENPF, CFTR, CGA, CHAC1, CHGB, CIMIP1, CLDN5, COL15A1, COL1A1, COL1A2, COL3A1, COL4A3, CPA3, CREB3L4, CRELD2, CSPG4, CST3, CTHRC1, CTLA4, CTNNB1, CXCL13, CXCL14, CXCL9, CXCR4, CXCR5, DCN, DCTPP1, DDIT3, DEFB1, DERL3, DIRAS3, DMBT1, DNAJB9, DUOX1, EGFR, EHMT1, ELANE, ELN, EMG1, EPAS1, EPCAM, EREG, ERLEC1, ERN2, FABP4, FAP, FAS, FASLG, FCER1A, FCER1G, FCGBP, FCGR3A, FCN1, FCN3, FGF10, FGF2, FGF7, FGFBP2, FKBP11, FN1, FOXI1, FOXJ1, FOXP3, GCLM, GDF15, GKN2, GLP1R, GNG11, GNLY, GPR183, GSR, GZMA, GZMB, GZMK, H1-2, HAS1, HAS2, HAVCR2, HERPUD1, HES1, HEY1, HIF1A, HMGA1, HMOX1, HSPA5, HYOU1, ICAM1, IDH1, IFIT1, IFIT2, IFIT3, IFNG, IGLL1, IL11, IL1A, IL1B, IL2RA, IL32, IL37, IL4R, IL7R, IRF1, IRF7, ISG20, ITGA3, ITGAE, ITGAM, ITGAV, ITGAX, ITGB1, ITGB6, ITM2C, JCHAIN, KDR, KIT, KLRB1, KLRC1, KLRG1, KRT14, KRT15, KRT17, KRT18, KRT5, KRT6A, KRT8, LAG3, LAMP3, LCK, LEF1, LGALS1, LGR5, LGR6, LILRA4, LMAN1, LPAR1, LPAR2, LTB, LTF, LUM, LY6D, LYZ, MAL, MANF, MARCO, MCEMP1, MFAP5, MGST1, MKI67, MMP10, MMP12, MMP7, MRC1, MS4A1, MS4A7, MSLN, MUC5AC, MUC5B, MYC, MYDGF, NAPSA, NCOR2, NFKB1, NHSL2, NKG7, NKX2-1, NOX4, NUCB2, NUTF2, OAS2, OAS3, PAEP, PCNA, PDCD1, PDGFRA, PDGFRB, PDIA3, PDIA4, PDIA6, PECAM1, PGC, PI16, PIM2, PKM, PLIN2, PLPP5, PLVAP, POSTN, PPARG, PRDX4, PTGDS, PTPRC, RACGAP1, RAMP2, RETN, RHOA, RNASE1, RSPO3, RTKN2, S100A12, S100A2, S100A7, S100A8, S100A9, SAA2, SCG2, SCGB1A1, SCGB3A2, SEC11C, SELENOS, SFRP2, SFRP4, SFTA2, SFTPC, SFTPD, SLC1A3, SLC25A37, SLC25A4, SLC2A1, SLC7A11, SMAD4, SNAI1, SNAI2, SNCA, SOD2, SOX2, SOX4, SOX9, SPARCL1, SPCS2, SPCS3, SPINK1, SPP1, SPRY2, SSR3, STAT1, STAT6, TBXA2R, TCL1A, TERT, TGFB1, TGFB2, TGFB3, TNF, TNFRSF13C, TNFRSF17, TNFRSF9, TOP1, TOP2A, TP63, TP73, TPSAB1, TREM2, TTC19, UBE2J1, UBE2S, UCHL3, UGDH, UQCRHL, VEGFA, VIM, VPREB3, WFDC2, WNT2, WNT3A, WNT5A, WNT7B, WT1, WWTR1, XBP1, YAP1, ZEB1

Column: 41588_2025_2080_MOESM5_ESM.xlsx-Supplementary_Table_10-Unnamed_1
Genes (63): ACTG2, ACTN1, APOE, C1QA, C1QB, CCL2, CD163, CD68, CDH1, CDH2, CDKN1A, CDKN2A, CDKN2B, COL12A1, COL4A1, COL4A2, COL5A1, COL6A3, CTHRC1, FABP4, FAP, FCGR1A, GCHFR, GDF15, GPNMB, IGF1, IGFBP2, INHBA, ITGAM, ITGAV, ITGAX, ITGB6, KRT17, LGALS1, LGMN, LTBP2, MARCO, MDK, MFAP2, MMP7, MRC1, MYH9, NRCAM, POSTN, PPARG, RUNX1, SDC2, SIGLEC1, SIGLEC10, SOX4, SOX9, SPARC, SPINK1, SPP1, TAGLN, THBS1, TIMP1, TM4SF1, TMSB10, TNC, TNFRSF12A, TPM1, TPM2

Column: 41588_2025_2080_MOESM5_ESM.xlsx-Supplementary_Table_11-Unnamed_10
Genes (13): C12orf57, C2, C3, C4A, C5, C6, C7, C9, CD1A, CD2, CD4, CD6, SLC25A5

Column: 41588_2025_2080_MOESM5_ESM.xlsx-Supplementary_Table_19-Unnamed_5
Genes (167): ACKR1, ACTA2, AGER, AGR3, AIF1, ANKRD28, ATF4, AXIN2, AXL, BCL2L1, BMPR2, C1QC, CA4, CCL18, CCL2, CCL5, CCN2, CD2, CD247, CD274, CD34, CD3D, CD3E, CD3G, CD4, CD44, CD52, CD68, CD79A, CD86, CEACAM5, CEACAM6, CFTR, CLDN5, COL1A1, COL1A2, COL3A1, COL4A3, CSPG4, CST3, CTHRC1, CTNNB1, DCN, DMBT1, DUOX1, EGFR, EHMT1, EPAS1, ERLEC1, FABP4, FAS, FCER1G, FCN1, FCN3, FGF7, FGFBP2, FKBP11, FN1, GNG11, GNLY, GPR183, GZMA, GZMB, H1-2, HAVCR2, HERPUD1, HES1, HEY1, HLA-DQA1, HLA-DQB1, HLA-DRA, HMGA1, HMOX1, HSPA5, HYOU1, ICAM1, IDH1, IFIT1, IFIT2, IFIT3, IL4R, IL7R, IRF1, ITGA3, ITGAV, ITGAX, ITGB1, ITGB6, ITM2C, JCHAIN, KDR, KLRB1, KRT14, KRT15, KRT17, KRT18, KRT5, KRT8, LAMP3, LMAN1, LUM, LYZ, MANF, MARCO, MCEMP1, MKI67, MMP7, MRC1, MS4A7, MSLN, NAPSA, NCOR2, NKG7, NKX2-1, NUCB2, NUTF2, OAS2, OAS3, PDGFRA, PDGFRB, PDIA3, PDIA4, PECAM1, PIM2, PKM, PLVAP, POSTN, PPARG, PRDX4, PTGDS, RAMP2, RHOA, RNASE1, RTKN2, S100A12, S100A2, S100A8, S100A9, SCGB3A2, SFRP4, SFTPC, SFTPD, SLC1A3, SLC25A37, SLC25A4, SMAD4, SOD2, SOX4, SPARCL1, SPCS3, SPP1, SSR3, STAT1, STAT6, TGFB1, TOP1, TP63, TREM2, TTC19, UBE2J1, VEGFA, VIM, WNT5A, WWTR1, XBP1, YAP1, ZEB1
